Source: Rummagene, which extracts columns of genes from supplementary tables. Genes are given as human symbols even where the study used another organism, and not in the table's order.

Genes (5): ACSL3 HSPA1A SLC7A11 SENP1 GAPDH
Column: pone.0294263.s002.docx-0-Antibody
Caption: using the National Institutes of Health (NIH) ImageJ program. Antibody information is shown in **S1 Table**  Antibody information.(DOCX)  Click here for additional data file

Genes (19): ACSL5 SAT1 GAPDH CP MAP1LC3A GBP1 CCR7 CXCL5 CCL21 CXCR2 SLC7A11 CXCL3 HSPA1A MAP1LC3B2 TFRC ACSL4 SLC40A1 GPX4 TF
Column: pone.0294263.s003.docx-0-Gene
Caption: each sample was calculated by using the 2-ΔΔCt method. Primer sequences are shown in **S2 Table**  Primer information.(DOCX)  Click here for additional data file

Paper: PMC10637661
